Paper: PMC12683127
Source: Rummagene, which extracts columns of genes from supplementary tables. Genes are given as human symbols even where the study used another organism, and not in the table's order.

Column: main.nxml-Table_8-Gene_protein
Genes (8): AKT1, CASP3, EGFR, ESR1, MMP9, PPARG, PTGS2, SRC
